Source: Rummagene, which extracts columns of genes from supplementary tables. Genes are given as human symbols even where the study used another organism, and not in the table's order.

Genes (55): ADAMTS6, ADGRG1, ADRB2, ASCL2, CCL3, CCL3L3, CCL4, CCL5, CCSAP, CD27, CLDND1, CX3CR1, DUSP2, DUX4, EEF1A1, EEF1G, EGR1, FCGR3A, FGFBP2, FGR, GNLY, GPR183, GZMA, GZMB, GZMH, H3C4, H4C5, HAPLN3, IFNG, IL1B, JAML, LGALS3, LTB, MAL, METRNL, MX2, NKG7, NR4A3, PARP12, PASK, PLB1, PRF1, RAB5IF, RPLP0, S100A11, S1PR5, SLA, SLAMF7, SPON2, SRRT, SYNE1, TMEM190, TNF, TNFRSF4, TUBA4A
Column: ppat.1005832.s006.xlsx-CMV_vs_EM-Gene_ID
Caption: CMV-specific T cells and 20 genes were lower within this group (Fig 4A and **S1 Table**)  Genes at least 2-fold up or down regulated in CMV-specific CD4+ T cells compared to EM CD4+ T cells.(XLSX)  Click here for additional data file

Genes (217): ABI3, ADAM19, ADAMTS6, ADGRG1, ADRB2, AIP, ALOX5, ANTXR2, APOBEC3G, AQP3, ARHGAP26, ASCL2, ATAD3B, ATP1B3, AUTS2, B3GAT1, BATF, BAX, BEX3, BFSP1, BRD2, C1orf21, CACNA2D2, CAPG, CCL3, CCL3L3, CCL4, CCL5, CCNI, CCR7, CCSAP, CD27, CEBPA, CEMIP2, CFP, CHST12, CITED4, CKS2, CLDND1, CNNM4, CNTNAP4, CRIP2, CST7, CTSA, CTSH, CX3CR1, CXCR6, DDB2, DDIT4, DGKA, DHRS3, DNAJB6, DPP4, DUSP2, DUX4, EEF1G, EEIG1, EFHD2, EGR2, ENC1, ERRFI1, FAM53B, FASLG, FCGR3A, FGFBP2, FGR, FOXP1, FOXP3, FXYD5, GFOD1, GLCCI1, GNLY, GPR150, GPR183, GRK6, GZMA, GZMB, GZMH, H3-3A, H3C4, H4C3, H4C5, HAPLN3, HBB, HCST, HERPUD1, HES6, HEXD, HIVEP2, HLA-DPA1, HLA-DPB1, HLA-DRB1, ICAM2, ID2, IFI44, IFNG, IKZF2, IL16, IL18RAP, IL21R, IL23A, IL4I1, IRS2, ITGAM, ITGAV, ITPRIP, JAML, JPT1, KIF19, KLHDC4, KLRG1, KRT1, LCK, LDHA, LDHB, LGALS3, LGR6, LTB, LTK, LYN, MAL, MAP2K3, METRNL, MIDN, MMP9, MPC2, MT-ND2, MX2, MXRA7, NAA50, NECAP2, NELL2, NKG7, NPDC1, NR4A3, NUAK1, OASL, OSBPL5, OSBPL7, PAG1, PASK, PELI1, PGGHG, PIM2, PKM, PLAAT3, PLEKHM1, PLXND1, POLD4, PPP1R15A, PPP2R2B, PRF1, PRKCA, PRSS23, PTGDS, PTPN12, PTPRC, PXN, RAB5IF, RALGDS, RAPGEF2, RASSF2, RBM8A, RNASET2, RPL4, RPLP0, RPS26, RPS8, RUNX3, S100A4, S1PR5, SAMD3, SELL, SERPINB9, SERTAD1, SGSH, SIRPG, SLA, SLAMF7, SLC2A8, SLC40A1, SLC7A5, SMAD7, SMG1, SOCS3, SPON2, SRRT, ST3GAL5, STAT1, SUSD3, SYNE1, TAB2, TARP, TBX21, TCEAL4, TCF7, TESC, THBS3, TIAM1, TMCC3, TMEM190, TMEM204, TNFRSF25, TNFRSF4, TNFSF9, TPT1, TRADD, TUBA4A, TYROBP, UCP2, UXS1, ZDHHC11, ZEB2, ZNF101, ZNF524, ZSCAN18, ZSWIM6
Column: ppat.1005832.s007.xlsx-DYS_vs_EM-Gene_ID
Caption: populations and 7 genes exhibited differential regulation within LLQ-specific T cells alone (Fig 4B, **S2**)  Genes differentially expressed between DYS-specific CD4+ T cells and EM CD4+ T cells.(XLSX)  Click here for additional data file

Genes (84): AACS, ABCC6, ADAMTS6, ADIPOQ, AGMAT, ANXA9, ATF7IP2, B3GALT1, CAPNS1, CCL3, CCL3L3, CCL4, CCL5, CCNL1, CLC, CNKSR3, CXCR6, DEFA3, DPF2, EEF1A1, EGR1, EMP2, FAM131C, FGR, FLNC, FOXA1, FTMT, GBGT1, GDNF, GLMN, GNLY, GRIK2, GZMB, GZMH, H2AC20, H4C5, HBB, HDC, HSBP1, HSPA1A, HTR1D, IL1B, ILDR1, KLHL12, KLK13, LGALS3, LGI2, ME3, MICU2, MLPH, MMS22L, NKG7, NUS1, OIT3, OLFM2, P4HB, PARP12, PFN3, PLB1, PLD2, PRKCD, PRSS8, RAPGEF1, RBL2, RPS28, RUNX1, S100A11, SLC7A5, SNAI3, TAS2R14, TMEM190, TMEM65, TNF, TNNI1, TPSD1, TTLL6, UBE4B, UBXN2A, UHRF2, VASH2, VASP, WASHC5, XAGE3, ZFP64
Column: ppat.1005832.s008.xlsx-LLQ_vs_EM-Gene_ID
Caption: 7 genes exhibited differential regulation within LLQ-specific T cells alone (Fig 4B, S2 and **S3**)  Genes at least 2-fold up or down regulated in LLQ-specific CD4+ T cells compared to EM CD4+ T cells.(XLSX)  Click here for additional data file

Paper: PMC5015996
